Paper: PMC4711273
Source: Rummagene, which extracts columns of genes from supplementary tables. Genes are given as human symbols even where the study used another organism, and not in the table's order.

Column: v1.xml-Table_1-Gene
Genes (7): B2M, GUCY1A1, GUCY1A2, GUCY1B1, PDE11A, PDE5A, PRKG2
